Paper: PMC12208546
Source: Rummagene, which extracts columns of genes from supplementary tables. Genes are given as human symbols even where the study used another organism, and not in the table's order.

Column: jci-135-188807-s244.pdf-1-Gene
Genes (25): ATP6V0D2 ATP6V1B2 ATP6V1E2 ATP6V1H ATP6V0A4 ATP6V0D1 ATP6V0E2 TCIRG1 ATP6V0C ATP6V0A1 ATP6V1G3 ATP6V1B1 ATP6V1C1 ATP6V0B ATP6V1A ATP6AP2 ATP6V1G2 ATP6V0A2 ATP6V1G1 ATP6V0E1 ATP6V1D ATP6AP1 ATP6V1E1 ATP6V1F ATP6V1C2
